Gene lists read by software from the paper's tables and supplementary files (Rummagene). Names were converted to human gene symbols, whatever the organism studied; row order is not kept.

Genes (48): ABCB11, ACBD3, ACTR10, AKR1D1, ANAPC2, ATP6V1D, C7orf25, CACNA1G, FAIM2, FKBP10, FSCN3, GANAB, GFPT2, GLMN, HDHD5, HSD17B6, KLRG1, LILRB5, LONRF3, MAEA, MLH3, NEU3, NR1H4, OS9, P2RY13, PADI4, PODXL2, POM121L2, PRDM14, PRKD2, RARRES2, RWDD1, SERPINA7, SIPA1L3, SIT1, SLC10A1, SLC39A6, SPOCK2, SPTBN5, STAB1, TCTN3, THUMPD1, TINF2, TRNAU1AP, WDR13, ZFYVE16, ZMYM1, ZNF771
Column: 41598_2025_23772_MOESM1_ESM.xlsx-Table_S3-Unnamed_115

Genes (47): ABCB11, ADAM7, ARHGAP26, ASTE1, ATG9A, C7orf25, CD96, CLSTN2, DDN, EIF2AK1, EMCN, FBXL4, FBXO11, GAPDHS, HS3ST3A1, IMP3, INA, KBTBD11, KLHL18, MAGEF1, MRPS28, NECAP2, NXF3, PARD6A, POMP, PPIH, PUF60, RAB35, RBP4, RNF144A, RUVBL2, RWDD1, SCFD1, SLC17A4, SLC22A1, STX12, SULT2A1, TAS2R14, TBC1D10B, TCEAL4, TDO2, TMED10, TREM1, TRMT112, TUT1, VSX1, ZBTB32
Column: 41598_2025_23772_MOESM1_ESM.xlsx-Table_S3-Unnamed_116

Genes (46): ABCB9, ABCF3, ACTL7A, AHNAK, AKAP4, ANAPC2, ANKS1A, ARHGAP15, ATP6V1D, BTBD1, CACNA2D2, CALY, CHD9, CHST8, CMPK1, EDIL3, EMILIN1, EXOC7, FBXO22, FOXD3, FSTL4, GIT1, GPKOW, HS3ST3A1, MIOS, MORC1, MRPL9, MYOF, OGFR, PCDHGB5, PFDN6, PGLS, PROZ, SALL1, SF3B4, SLC17A2, SPINK1, TAT, TBC1D17, TFPI, TPX2, TRIM14, UFC1, WNT16, XYLT1, ZNF117
Column: 41598_2025_23772_MOESM1_ESM.xlsx-Table_S3-Unnamed_117

Genes (47): ACTL6B, ALDH1A2, BTBD8, CDH19, CHMP4A, CHST12, CPNE6, DNAJC13, ERGIC3, ETAA1, FAM32A, FTO, GLT8D2, GPKOW, GPR171, HMGN4, HP1BP3, HPS5, ISCU, KYNU, LRRC17, LSM1, MAP4K5, MRPL15, NCDN, PCDHGA1, PDIA2, PTPRT, REC8, RPS6KC1, SDC2, SERPINA7, SLC35E1, SLC38A12, SLCO1B1, SLCO1C1, SOX18, SPATS2, SPP2, TACC3, TM2D1, TM4SF4, TRAPPC4, UBR2, ZC3HAV1, ZEB2, ZKSCAN3
Column: 41598_2025_23772_MOESM1_ESM.xlsx-Table_S3-Unnamed_118

Genes (46): ACSL6, AHDC1, ARL4C, BTN3A3, CABP5, CNIH4, DDA1, DDX4, EID1, EIF3M, FAM120A, FARP2, FBXL5, GATAD2A, GNLY, GPR173, MPIG6B, NXPH3, OSTM1, PDE11A, PHOX2B, PNMA3, RAB33A, RABGEF1, RACGAP1, RNF11, RNPEPL1, ROBO4, RTRAF, SEC61G, SELENBP1, SIN3B, SLC12A8, SLC22A7, SLC2A2, SLC49A3, SNW1, SPATS2, SULT2A1, SVEP1, TDO2, TREX1, TTR, UBE2Q1, UFC1, ZC3H14
Column: 41598_2025_23772_MOESM1_ESM.xlsx-Table_S3-Unnamed_119

Genes (47): AMBRA1, ANO2, ANP32B, CLEC1A, CREB3L1, CUTA, DCTPP1, DNAJC13, EIF3K, F11R, FAIM2, FBXO38, G6PC3, GADD45G, MIS12, MRPL20, MSLN, MYL9, NPTN, NRXN3, OTULINL, PODNL1, PTPN18, RAX, RNF167, SAC3D1, SAR1A, SCRG1, SEZ6L, SLC25A32, SLC25A38, SLC43A3, SLC6A1, SMC2, TAT, TBX21, TFEC, TM4SF4, TM4SF5, TMED9, TMEM59L, TNFRSF13B, UGT2B4, ULK4, USP36, WASL, XYLB
Column: 41598_2025_23772_MOESM1_ESM.xlsx-Table_S3-Unnamed_120

Genes (47): ATP6V0A4, B3GALT5, C6orf62, CCDC121, CIZ1, COL5A3, CXCR6, CYSLTR2, DEF8, ELAC2, ERGIC3, FNDC3A, GMIP, GPR171, HDHD5, HTR3B, IMP3, IMPACT, KLK14, LRRN3, LRTM1, LYPD1, MAGT1, MAP7D1, MRPS16, NAMPT, NR1H4, NRXN1, POLA2, QRSL1, RAB21, RIPOR1, SERPINA7, SIGLEC9, SLC10A1, SLC38A3, SMPX, SND1, SPON2, TBC1D16, TBL3, TCEAL4, TOR1AIP1, TSSK2, TTR, UGT2B15, WASHC4
Column: 41598_2025_23772_MOESM1_ESM.xlsx-Table_S3-Unnamed_121

Genes (45): AKAP7, CDON, CDV3, CLEC1A, COQ2, DENND1A, DERA, DIPK2B, DLC1, EXOC2, FHL5, FNBP1L, GMEB1, GPRC5D, HSPB7, IRF2BP1, KDM6B, LMOD1, MRPS28, MRPS33, NEUROD4, PLXNC1, POSTN, PPIL2, RASIP1, RIC8A, RIOK2, SLC17A4, SLC22A1, SLC24A2, SLC27A5, SUN1, SVEP1, TBC1D9B, TBX21, TFR2, TNFRSF12A, UBA5, UGT2B4, USP39, USP48, VIL1, WDR73, ZBTB32, ZNF639
Column: 41598_2025_23772_MOESM1_ESM.xlsx-Table_S3-Unnamed_122

Genes (47): ABRAXAS2, ADM2, BFAR, CDKN2AIP, DAZAP1, ENOX1, ERC1, GABBR2, GEMIN7, GIT1, GLT8D1, GORASP2, GPKOW, HMG20B, IFT56, KLHDC4, LIPT1, MYL9, NES, NR1I3, NUSAP1, OSBPL9, PCTP, PI15, PLK4, PTGES3, RDH11, RIN2, SAMSN1, SIK3, SLC17A2, SLC27A2, SLC30A10, SLC61A1, SMAP1, SOSTDC1, SPINK1, SPTBN5, THPO, TMEM184B, TMEM39B, TUBG2, UGT2B15, VENTX, VTN, WSB2, ZDHHC24
Column: 41598_2025_23772_MOESM1_ESM.xlsx-Table_S3-Unnamed_123

Genes (46): ACOX2, AGPAT5, AMBRA1, ANAPC13, BIN3, CCNP, CHST8, CLPX, DNAI1, DNM3, GLIPR1, GMPR2, GP6, GPRASP1, GPSM3, HAAO, HDHD5, HEYL, IFITM2, IFT46, LAP3, LRRC59, MAST2, MED13L, MGRN1, MMRN2, MRPL15, MS4A6A, NR2E3, POP4, PRMT7, SLC17A7, SLC25A32, SLCO1B1, SPP1, TESK2, TMED9, TMPRSS2, TTC22, UCHL5, VIL1, VPS4A, ZCCHC4, ZMYND10, ZNF358, ZNF549
Column: 41598_2025_23772_MOESM1_ESM.xlsx-Table_S3-Unnamed_124

Genes (46): ADAMTS12, AKR1D1, AP1AR, ARMC7, ARPP19, CCDC33, CHMP4A, CIAO2B, CLEC1B, CNIH4, CRTAM, EML3, EXOC2, FAM124B, FAM174C, FOXB1, GPNMB, JAKMIP2, KLHDC4, KLHL11, KMO, LARP7, MTMR14, NFU1, NKIRAS2, NPLOC4, PADI2, PAPOLA, PCDH12, PCDH17, PGLYRP4, POSTN, SAMSN1, SEC11A, SHC2, SLC22A7, SLC45A2, SNX13, SRPRB, SSX3, TBL2, TDRD7, TIPRL, TSLIG3A, TTPA, VTN
Column: 41598_2025_23772_MOESM1_ESM.xlsx-Table_S3-Unnamed_125

Genes (45): ABCA6, ACAP2, ACOX2, ALKBH4, CACNG3, CCDC69, CEND1, CISD1, COMMD9, COQ3, DBF4, DPY19L4, EDA2R, EDC3, ELMO1, FILIP1L, GADD45G, GORASP2, GPR171, IFI44, IFT25, LEF1, MRPS22, NDOR1, NDUFAF4, NOP10, NSD1, PANK4, PCID2, PHLDB1, PIAS4, PLA2G4C, SIX2, SNX5, SUB1, SULT2A1, SYNPO2L, TM2D1, TRABD, UBIAD1, UGT2B4, UTP20, VN1R1, ZNF668, ZNF821
Column: 41598_2025_23772_MOESM1_ESM.xlsx-Table_S3-Unnamed_126

Genes (44): ANGPTL3, ANKRD10, ANKRD40, CCDC90B, CIAO2B, CISD1, CNGB3, CNNM2, DBF4, DDO, DNPEP, F11R, GANAB, GIMAP4, GRPEL1, HERC5, HRH4, HSD17B6, IQGAP2, KLHL9, MCTS1, MYCT1, MYOF, NDOR1, NOL6, PADI4, PANK2, PLA2G4C, PLK2, RIC8A, SCG3, SERP1, SLC38A3, SNAP91, STIP1, STRN4, SYNPO, TACC3, TAOK3, TAT, TBX21, UNC45A, WBP11, ZBP1
Column: 41598_2025_23772_MOESM1_ESM.xlsx-Table_S3-Unnamed_127

Genes (44): ACOT9, ANO2, APOL1, ARHGEF16, ASCC1, BIN2, C11orf58, CD244, CDKN2AIP, DDX25, DPP8, GFOD2, GNMT, HSD17B6, IFI44L, IFT25, KIF2C, MMP24, MRPS16, MYL11, MYL12B, NID2, NKRF, NOL6, PCDHGB5, PILRA, PLA1A, PVRIG, REEP4, RIC8A, RPP38, RUFY1, SAP18, SCFD1, SDS, SERPINA7, SKAP1, SLC5A7, SLCO1B3, STMN4, STX12, TBL2, ZNF407, ZNF415
Column: 41598_2025_23772_MOESM1_ESM.xlsx-Table_S3-Unnamed_128

Genes (44): AHNAK, ARMC1, BEX1, C2orf42, CHP2, CLEC4A, CNTN6, CORO2B, DBR1, EMCN, EPN1, FCN3, GLMN, HNRNPA0, IL17RA, IQCC, LRRC42, MLH3, MRPL17, NCKIPSD, NFASC, NPC1L1, NUP62, PCNP, POFUT2, RBPMS, RNF126, RNF25, SKAP1, SLC27A3, SLC27A5, SLCO5A1, SNX10, SPCS1, SRPRB, TDO2, TNIP2, TRPV2, TSBP1, UBXN1, ULBP1, URM1, VNN1, ZNF787
Column: 41598_2025_23772_MOESM1_ESM.xlsx-Table_S3-Unnamed_129

Genes (43): BCL2L13, BTBD7, C21orf91, CD300A, CEP55, CIT, COPS5, DKKL1, EBF2, ECPAS, FRMD8, FRS3, GMIP, GRWD1, HAUS3, HPGDS, HSD17B6, HSPB6, METTL9, MS4A5, MYG1, NAT8, NME7, OSGIN1, PCDHB11, PGLS, PLAAT3, PVRIG, SAP30BP, SEC61A1, SLC27A2, SOX18, SPATS2, SULF1, TFPI, THAP11, THAP4, TRMU, TUBB1, UIMC1, USP47, VNN1, ZFC3H1
Column: 41598_2025_23772_MOESM1_ESM.xlsx-Table_S3-Unnamed_130

Genes (43): A1CF, ACBD3, ASB8, ASXL2, ATP5MG, CMPK1, CPSF6, DIPK2B, EDA2R, ELP3, EXOC2, FAM32A, FBXL4, FYCO1, HSPB7, KCNK5, LZTS1, MKRN2, MRPS16, MTG1, MXRA5, MYL11, NAT8, NID2, PAPSS2, PLEKHA5, QPRT, ROBO4, SMR3B, SPATA7, SPOCK3, TACO1, TFR2, TLR7, TNIP2, TPX2, UCHL5, USP48, VPREB3, YTHDF3, ZDHHC6, ZNF253, ZNF747
Column: 41598_2025_23772_MOESM1_ESM.xlsx-Table_S3-Unnamed_131

Genes (44): ABCB11, ALG5, C7orf25, CDC73, CLEC1A, DENND3, EID1, EPCIP, FBXL5, FCRL2, FHIP2B, FTSJ3, HAAO, HAUS3, IFT52, INVS, IRAK3, KLHL11, LILRA5, LTB4R2, MLXIPL, MMRN2, MOXD1, MRPL11, MTDH, NDUFB11, NR1I3, NUP42, NXF3, PAPSS2, PIAS4, PTCRA, SIGLEC7, SMARCAL1, ST8SIA3, STMN2, TAB2, TLR8, TM4SF4, TOR1AIP2, TUBA8, UEVLD, XAF1, ZPBP
Column: 41598_2025_23772_MOESM1_ESM.xlsx-Table_S3-Unnamed_132

Genes (43): BCL2L13, BFAR, BNC2, CIAO2B, CLEC4E, CREG1, CYTH4, DEF8, FAM124B, FBXO31, FYCO1, GMPPA, HJURP, IMP3, IMP4, INTS15, KCNK12, KERA, KIF3A, METTL9, MRPS11, MRPS34, NCDN, NLGN1, NR1H4, NR1I3, OTUD7B, P2RY13, PAPOLB, PCOLCE2, PDCD10, PIGP, PLXND1, RIC3, RNF186, SAMD14, SERPINA10, SHC2, TTR, TUBG2, TXLNA, UBQLN3, ZNF710
Column: 41598_2025_23772_MOESM1_ESM.xlsx-Table_S3-Unnamed_133

Genes (42): ABCA8, ALG8, CBX3, CCDC69, CHST12, DDX50, EDC3, FAM120A, GIMAP4, GMPR2, GPRC5B, GREM1, IFT25, INSL6, INTS11, KANK3, L1TD1, MBTPS2, METTL5, MUS81, NR1H4, PDZRN3, PRDM8, PROZ, PTPN18, RASL12, RIOX1, RNASEH1, RPGRIP1, SAMD9, SEC61A1, SIGLEC9, SIX5, SPATS2, STIMATE, SULF1, TCTN2, TMEM59L, TREM1, UGT2B4, UPB1, ZNF529
Column: 41598_2025_23772_MOESM1_ESM.xlsx-Table_S3-Unnamed_134

Genes (40): ABCA8, ANGPTL3, ANKRD1, ATP10B, BEST2, CBLL1, CDKN2AIP, CUEDC2, CYP4F8, DPY19L4, EXD2, GNG13, HAO1, HERC6, IL26, MGAT4A, MYCT1, NUP210, PCDH12, PTBP2, RAX, RIN2, RNF167, SIGLEC9, SLCO1B1, SLURP1, SNED1, TBC1D17, TM4SF5, TNPO2, TOLLIP, TOR1B, TRPM3, TULP4, U2AF2, UCHL5, UGT2B15, WBP11, ZMYM1, ZNF394
Column: 41598_2025_23772_MOESM1_ESM.xlsx-Table_S3-Unnamed_135

Genes (40): ACSM5, ANKRD28, BCL11A, CHST12, COPS7A, COQ2, CPAP, GABARAPL2, GORASP2, GPR132, LPIN2, MED18, METTL8, MOCOS, MOGAT2, MUS81, NETO2, PIAS4, PLXDC1, QPRT, RBM41, RBPJL, RPF1, RRP1B, RWDD1, SASH3, SLC17A3, SLCO1B3, SNX19, SPC25, SPSB3, SRPX2, TBC1D17, TOR1AIP1, TXNL4B, UBD, URGCP, VIL1, VSX1, ZBED5
Column: 41598_2025_23772_MOESM1_ESM.xlsx-Table_S3-Unnamed_136

Genes (39): ADAMTS12, AMOTL2, CCDC40, CENPN, CIAO2B, CLCA4, CNKSR2, COMMD4, COMMD8, CREBZF, DEFB126, EFEMP2, HAMP, IL19, IQGAP2, LMBR1L, LTB4R2, MCF2L, MRPS27, MYCT1, NEUROG2, NPC1L1, NR1I3, OLFML2B, PLVAP, PODNL1, RHOT1, SLC13A4, SLC35H1, SLC38A10, SLC38A4, SLCO1B1, THOC7, TM6SF1, VENTX, VTN, WASHC3, WIPI1, ZBTB32
Column: 41598_2025_23772_MOESM1_ESM.xlsx-Table_S3-Unnamed_137

Genes (39): ACOX2, ADAMTS12, ADI1, ADM2, ANXA10, ARMC1, ARPC5L, ASB6, CCDC198, CD209, CPA4, CRTAC1, DCTN4, DCTN5, ERGIC3, FSTL4, FXYD7, GPKOW, GREM1, HDHD5, HIVEP3, IFT25, INPP5E, ISCA1, KIFAP3, MYL7, NEDD4L, NEUROD6, NPLOC4, NR1H4, OBSCN, OSGIN1, RNF11, SLC17A3, SMC5, THAP4, TMEM140, UBAP2, ZMAT5
Column: 41598_2025_23772_MOESM1_ESM.xlsx-Table_S3-Unnamed_138

Genes (38): A1CF, AMZ2, ANKFY1, BHMT2, CEP55, CISD1, COPZ2, CPNE7, CRB1, DYNLRB1, EMCN, G6PC3, HSPB7, IFT52, IL20RA, IQGAP2, KLHL11, KLHL12, KLHL7, KMO, MCOLN3, METAP1, MYOZ3, NKIRAS2, PRDM8, REEP1, RLIG1, SLC17A4, SLC25A32, SLC47A1, SV2C, TDRD7, TRAPPC14, UBE2D4, WDR11, ZCCHC4, ZNF335, ZNF394
Column: 41598_2025_23772_MOESM1_ESM.xlsx-Table_S3-Unnamed_139

Genes (37): ADAMTS12, ANXA10, ASXL2, AZIN1, CHMP4A, CMPK1, COMMD9, DAAM2, DDX60, DHX32, ERGIC3, FAIM2, FBRS, HIPK2, INPP5K, KRI1, METTL3, MLXIPL, MYL12B, MYRIP, NGRN, NSFL1C, PGCKA1, PLA2G4C, RASL11B, RETREG1, RHOT2, RPL13A, SLC22A17, SLC25A13, SPC25, SPO11, TM2D1, TUBG2, TULP4, WDR11, ZNF548
Column: 41598_2025_23772_MOESM1_ESM.xlsx-Table_S3-Unnamed_140

Genes (37): ACTR10, AIPL1, CD2AP, DACT1, DOCK10, GDAP1L1, GPR171, HSD17B6, IKZF4, IL17B, INPP5E, KANK3, KHDRBS2, LRRC15, LRRN3, MAGT1, MBTPS2, MYT1L, NUDT9, PCOLCE2, PLXDC1, PVRIG, QPRT, RETN, RIN2, RNF25, SEC23A, SERPINA10, SLC30A10, SOX18, SPATA7, SPSB3, STRN4, TRHDE, UEVLD, YIPF1, ZFYVE26
Column: 41598_2025_23772_MOESM1_ESM.xlsx-Table_S3-Unnamed_141

Genes (36): ADO, ANKFY1, ARHGAP26, BHMT2, BIN3, CAMKV, CENPN, CHD8, CIAPIN1, DENND1A, EFEMP2, EID1, FYCO1, GNMT, HJURP, IL17RB, KLF15, LRRC49, MMP25, NUP54, NXF3, PILRA, PRRC1, PYHIN1, RIGI, ROBO4, SHISA6, SKAP1, SLC24A2, TBC1D13, TBX21, TMED9, TRPV2, TUT1, UBD, UPB1
Column: 41598_2025_23772_MOESM1_ESM.xlsx-Table_S3-Unnamed_142

Genes (35): ACD, AHCTF1, ANGPTL3, ASCC1, ATXN10, CA14, CLEC4A, CNIH4, CREBZF, CYSLTR2, DEF8, ERGIC3, FN3K, FSTL4, GCC1, GPN2, GPR173, HAO1, MRPS15, MYRIP, NCR3, NDUFB11, NKAIN1, OGDHL, PCDHGB5, PCTP, SCARA3, SENP5, SLC38A10, SLCO1B1, SUSD4, TDP1, VNN1, ZMAT5, ZNF580
Column: 41598_2025_23772_MOESM1_ESM.xlsx-Table_S3-Unnamed_143

Genes (36): ACSM5, ANKRD34C, BEX1, BTBD8, CCDC85C, CLEC4E, CORO7, CPA4, CYP4F12, DBR1, DPEP2, EPCIP, GMPPA, GPN2, GTF2H5, IL26, KRI1, LRRC15, METTL9, MMS19, MXRA8, MYOZ2, NAT8, OBI1, ODR4, PCDHGA1, PCOLCE2, PVRIG, RASIP1, RC3H2, RPL36, SEMA6A, SLC26A1, SLC7A11, TMEM176B, ZNF335
Column: 41598_2025_23772_MOESM1_ESM.xlsx-Table_S3-Unnamed_144

Genes (32): A1CF, ACSL6, AGMAT, AHCTF1, ARL8B, AVPI1, CABP5, CENPN, CHCHD3, CYSLTR2, DEF8, DHX29, FBXO22, FBXO31, GMIP, GNMT, MS4A6A, NOL12, PID1, PRKD3, PRMT8, PRRC1, RNF25, SEC61A1, SHC3, SLC22A7, SYTL2, TLR7, TM4SF5, ZDHHC4, ZMAT4, ZNF668
Column: 41598_2025_23772_MOESM1_ESM.xlsx-Table_S3-Unnamed_145

Genes (33): AMZ2, ANGPTL3, ATP8B4, C19orf73, DIPK2B, DNAJC12, FAM120C, FXYD6, GSDMD, IFIT5, INTS11, INVS, KCMF1, KLHL7, MIA2, MTMR14, PAPOLG, PAPSS2, PNMA8A, POMT2, RTP4, SENP5, SERPINA10, SEZ6L, SLC27A5, SLC38A4, TMED9, VASH2, VN1R1, WDR13, ZDHHC3, ZNF654, ZZZ3
Column: 41598_2025_23772_MOESM1_ESM.xlsx-Table_S3-Unnamed_146

Genes (32): ANKS1B, ANO2, ASPN, ATG3, CCDC198, FAM174C, FZR1, HAO2, IFIH1, KRI1, KRTAP1-3, NRBF2, PPA2, QPCT, RBMXL2, RGN, RHOF, SEC14L4, SLC27A2, SLC4A5, SLCO1B3, SMPX, SPC25, TBC1D22B, TIPRL, TLR8, TUT1, UFSP2, VANGL1, ZDHHC4, ZNF669, ZNF696
Column: 41598_2025_23772_MOESM1_ESM.xlsx-Table_S3-Unnamed_147

Genes (31): ADAMDEC1, AHNAK, ARPC5L, CADM3, COL5A3, FBXL12, GPRC5D, GTF2H5, HCFC1R1, IKZF4, LRTM1, MFN1, MRPL9, MUS81, NR1I3, OLFML3, PCDH11Y, PGAP1, PIPOX, PLXDC1, RAB17, SERP1, SHQ1, SLC24A2, SLC39A6, SLC47A1, SLC7A9, TMBIM4, TMEM176B, UCHL5, ZWILCH
Column: 41598_2025_23772_MOESM1_ESM.xlsx-Table_S3-Unnamed_148

Genes (31): BMP10, CCDC198, CIAO2B, DALRD3, GNPTAB, HAO1, IMP4, INTS15, MMADHC, MMP25, MTDH, NGLY1, NR1H4, P2RY13, PGCKA1, PRODH2, PRX, RCN3, SAMHD1, SCYL2, SEPHS2, SLC12A5, SLC38A7, SNX10, SPATS2, SULT4A1, TMED7, TMEM39B, TSEN34, WDR82, ZNF606
Column: 41598_2025_23772_MOESM1_ESM.xlsx-Table_S3-Unnamed_149

Genes (31): A1CF, ACSM5, ACTR8, ADI1, CELA2B, CHFR, DDA1, DNASE2B, DNM3, EXD2, FKBP10, GAPDHS, GLT8D1, HSPB6, IFT25, KLHL1, LRRC20, MBOAT7, MRPS15, PCTP, PNMA3, PRPF19, PVRIG, SLC17A2, SLC30A10, SLC35D1, TMPRSS5, TRAF3IP3, TREM1, UFSP2, ZNF614
Column: 41598_2025_23772_MOESM1_ESM.xlsx-Table_S3-Unnamed_150

Genes (31): ABCA8, ACD, ALX4, ARHGAP24, C1orf35, CARS2, CHST12, CLSTN2, DCTPP1, EXOC1, FOXD3, GALNT8, HAAO, IL17RB, KCNK13, KIRREL1, MRPS18B, NDRG4, NGRN, NPFFR1, PCDHA5, PDZRN4, PIPOX, PPP4R2, QRSL1, RIN2, SFXN1, SLC38A1, SLC38A4, WBP11, ZNF430
Column: 41598_2025_23772_MOESM1_ESM.xlsx-Table_S3-Unnamed_151

Genes (31): BHMT2, BLTP1, C5orf15, CALY, CD244, CDH19, CLUL1, CMPK1, DOK3, FYCO1, GPRC5C, HAO1, IMPACT, IRGC, KCNV2, LMBR1L, METTL5, NCR3, NPVF, OGDHL, PVRIG, RBM41, REEP1, RIPOR1, RSAD2, SPATA7, TMEM176A, UBD, XPNPEP3, XYLT1, ZSCAN16
Column: 41598_2025_23772_MOESM1_ESM.xlsx-Table_S3-Unnamed_152

Genes (31): ACSM5, ADIPOR2, APOM, BBLN, CCR2, CSNK1G1, DIPK2B, DPEP3, GCC1, GLT8D1, GNMT, ICOS, LTB4R2, MIOS, NOP10, OLFML3, PANK2, PCDH17, PSORS1C2, RHOT1, RHOT2, RPGRIP1, SEMA4G, SLCO1B1, TAS2R14, TBC1D16, TRIB2, UBAP2, ZNF34, ZNF385D, ZNF668
Column: 41598_2025_23772_MOESM1_ESM.xlsx-Table_S3-Unnamed_153

Genes (30): ANGEL2, ANGPTL3, ARMC7, ASB9, ATP8B4, CAMK1G, CEP76, CISD1, CORO7, CYP4F12, FBXO11, GBA3, GEMIN7, GLT8D2, GOLIM4, GPR135, HIF1AN, MIER2, NPLOC4, OSTM1, PDE11A, R3HCC1, SASH3, SDR39U1, SLC17A3, SLC38A4, STMN4, TMEM165, TRA2A, UGGT1
Column: 41598_2025_23772_MOESM1_ESM.xlsx-Table_S3-Unnamed_154

Genes (30): ABCG5, AGMAT, ASPM, DENND1A, GPR63, GSDMD, IQGAP2, KCNMB4, KLHL9, METTL3, MMRN2, MRPS7, PDIA2, PRUNE2, RC3H2, RCN3, SLC12A8, SLC25A32, SLC41A3, SLC43A3, SLCO1B3, SPG11, SPSB3, SRPRB, TMEM176A, UBIAD1, WDR11, ZMYM1, ZNF446, ZNF484
Column: 41598_2025_23772_MOESM1_ESM.xlsx-Table_S3-Unnamed_155

Genes (30): ALDH8A1, ALPK3, ATF7IP2, ATP6V0A4, COMMD8, CREB3L1, CYP3A43, FAM124B, FERMT2, GPR107, GPR132, INPP5E, MUS81, MYL7, MYO15A, NACA2, NPC1L1, NSFL1C, PCLO, PEX26, PHACTR1, SLC30A10, STMN4, SYNPO2L, THAP10, USP48, VANGL1, WDR41, YIPF4, ZNF276
Column: 41598_2025_23772_MOESM1_ESM.xlsx-Table_S3-Unnamed_156

Genes (28): A1CF, AGGF1, APOM, ARPC5L, CDON, CHRDL1, CIAPIN1, DHX57, EDC3, HAMP, HOPX, IARS2, IFT46, KLHL26, LRRC19, MAGEF1, MIA2, NDUFAF4, OSBPL7, PANK2, RETN, SLC7A9, SYT13, TFDP3, TRPM8, UBQLN2, WDR82, ZNF749
Column: 41598_2025_23772_MOESM1_ESM.xlsx-Table_S3-Unnamed_157

Genes (27): ACBD3, ANXA10, BMERB1, CEP55, DENND1A, ENOPH1, EXOC1, GALNT14, GLOD4, LYPD1, MIIP, MLXIPL, MRFAP1L1, MTDH, MYCT1, OLAH, PI15, PLSCR4, RUFY1, SCG3, SEC14L4, SLC38A1, SLC38A10, SPTBN5, TRIM9, UGT2A3, ZNF471
Column: 41598_2025_23772_MOESM1_ESM.xlsx-Table_S3-Unnamed_158

Genes (26): ACTR8, AGMAT, ASXL2, ATF5, CCDC90B, DDX25, DNAJC22, DNAJC24, FCF1, GBA3, GFOD2, KLC2, LAP3, LIN28A, MS4A4A, NSUN3, PCTP, PIKFYVE, SERPINA10, SPATA7, SPSB3, SRPRB, TCEAL2, ULBP1, ZCCHC24, ZNF682
Column: 41598_2025_23772_MOESM1_ESM.xlsx-Table_S3-Unnamed_159

Genes (26): ABCG5, ACTR10, AMOTL2, BICC1, C1orf216, COPS4, CUX2, DCXR, DPEP2, EDA2R, FN3K, GLT8D1, HIPK1, INHBE, MMP25, NME7, SFXN1, SHISA6, SLC45A2, SPATS2, TUBB1, UEVLD, URM1, ZBBX, ZNF276, ZNF428
Column: 41598_2025_23772_MOESM1_ESM.xlsx-Table_S3-Unnamed_160

Genes (25): ALDH8A1, CCDC90B, DNAH7, EMID1, FRMD8, HJURP, HKDC1, IRGC, JMJD1C, LEF1, MOSPD3, MS4A6A, NCR3, PWWP2A, PYHIN1, QPRT, RERGL, RSL24D1, RUNDC3B, SLCO1C1, SPOCK3, TRAPPC9, UBE2Z, UPB1, YIPF2
Column: 41598_2025_23772_MOESM1_ESM.xlsx-Table_S3-Unnamed_161

Genes (24): ASB8, BHMT2, CDC40, FCRL2, GPR85, HAO1, HERC5, IFT46, IL26, L2HGDH, LILRA5, MRPL17, MTG1, MTMR14, NCR3, OSBPL7, PAQR3, RAB11FIP1, SPPL2B, ST8SIA3, TIPRL, TNIP2, TRPM8, WDR13
Column: 41598_2025_23772_MOESM1_ESM.xlsx-Table_S3-Unnamed_162

Genes (23): ACSM5, ATG3, CCR2, CENPN, COL18A1, DDX4, EIF3L, ELOVL1, FTSJ3, MRFAP1L1, MYRIP, OGFOD2, OPA3, OTUD7B, PIGP, PKNOX2, PLA1A, PRX, PTCRA, STIMATE, TSGA10, UGT2A3, ZNF675
Column: 41598_2025_23772_MOESM1_ESM.xlsx-Table_S3-Unnamed_163

Genes (22): ACBD3, AGMAT, AHNAK, CCR2, DNAJC24, EDA2R, GPRC5B, LBH, LMAN1L, LRRC3, MAGEL2, PBK, PCOLCE2, PID1, RWDD1, SAMD14, SPATS2, TET3, TMX1, TRPV2, USP12, ZNF471
Column: 41598_2025_23772_MOESM1_ESM.xlsx-Table_S3-Unnamed_164

Genes (20): ALG9, C21orf91, CCDC90B, CRISPLD2, DNAJC28, EFHD1, GNG13, GNMT, KCTD13, KLHL7, MRPL40, NRIP2, RIC8A, RIPOR1, SLC38A4, SLCO5A1, TRMT112, TSEN34, ZDHHC24, ZNF428
Column: 41598_2025_23772_MOESM1_ESM.xlsx-Table_S3-Unnamed_165

Genes (20): ACSM5, ANGPTL3, BCL11A, CMPK1, COG7, CREB3L1, CSPP1, GUF1, INHBE, KANK3, MBOAT7, MUL1, NETO2, PLEKHA5, PYHIN1, SLC47A1, SPATS2, SPC25, ZFAND3, ZNF493
Column: 41598_2025_23772_MOESM1_ESM.xlsx-Table_S3-Unnamed_166

Genes (17): CARS2, CDHR1, DIPK2B, ETAA1, HIVEP3, MED25, PDPR, PGCKA1, PKNOX2, RUNDC3B, SLCO1B3, SPATA6, TIMM50, TM6SF1, UBA5, ZFTA, ZNF549
Column: 41598_2025_23772_MOESM1_ESM.xlsx-Table_S3-Unnamed_167

Genes (16): ATP6V0E2, DOK3, EGLN1, FXYD7, GATAD2A, GEMIN7, GIMAP6, HJURP, IKZF4, NEUROG2, SLC25A28, SLC35C1, TBC1D16, TMEM176B, XPNPEP3, YIPF2
Column: 41598_2025_23772_MOESM1_ESM.xlsx-Table_S3-Unnamed_168

Genes (16): ACBD3, ADPGK, CADM4, CCNP, CUEDC2, DNAH3, GSDMD, IL20RA, MMP25, MRPL20, NUCKS1, PANK2, SLC30A10, SNX10, XAF1, ZNF428
Column: 41598_2025_23772_MOESM1_ESM.xlsx-Table_S3-Unnamed_169

Genes (15): A1CF, ACD, BNC2, DDA1, FBXO11, FHIP2B, IL17RB, IL26, MAGT1, MMRN2, MPIG6B, RAB40A, RETREG1, SMU1, TTC23
Column: 41598_2025_23772_MOESM1_ESM.xlsx-Table_S3-Unnamed_170

Genes (14): CEACAM21, DCLRE1B, DOT1L, FAM124B, FAM76A, IMP3, LRRN3, PVRIG, RAB20, SAMD9, SERPINA10, SPG11, TEX12, TSEN34
Column: 41598_2025_23772_MOESM1_ESM.xlsx-Table_S3-Unnamed_171

Genes (15): ATXN7L1, C11orf16, EDC3, FTO, HSD17B11, LILRA5, LIN7C, LRRC49, MRPS11, MTDH, OGDHL, RPP25, TASL, ZFTA, ZNF668
Column: 41598_2025_23772_MOESM1_ESM.xlsx-Table_S3-Unnamed_172

Genes (14): ANKRD34C, ATP8B4, CDV3, CYP4F11, DHX57, HAO2, HERC6, MEPE, MYCT1, SLC38A10, SUSD4, TMEM41B, TSLIG2, YIPF2
Column: 41598_2025_23772_MOESM1_ESM.xlsx-Table_S3-Unnamed_173

Genes (13): CDKN2AIP, CISD1, FTO, GREM2, MOCOS, PIPOX, SIX5, SLC17A6, SLC25A32, SLC38A10, SPAG16, URM1, ZNF426
Column: 41598_2025_23772_MOESM1_ESM.xlsx-Table_S3-Unnamed_174

Genes (13): ALDH8A1, AMBRA1, BEX1, CASS4, FRMD8, HAO1, PALB2, PODNL1, R3HCC1, SPAG16, UBXN2B, VANGL1, WIPI1
Column: 41598_2025_23772_MOESM1_ESM.xlsx-Table_S3-Unnamed_175

Genes (12): CD177, CYP4F12, FTSJ3, HDAC11, HIPK1, MIA3, OSGEP, PRMT8, RETREG1, SLC61A1, TBC1D17, TMEM140
Column: 41598_2025_23772_MOESM1_ESM.xlsx-Table_S3-Unnamed_176

Genes (13): ACSM5, CCDC102B, COLEC11, DNAJC12, INTS8, MCOLN3, MTDH, MYOZ1, RNF208, TCEAL4, TOR1AIP2, YTHDF3, ZNF668
Column: 41598_2025_23772_MOESM1_ESM.xlsx-Table_S3-Unnamed_177

Genes (12): ACTR8, ADM2, ANKS1B, DDX60, GRTP1, HPSE2, KBTBD4, LILRA5, METTL8, SAMD14, SLC35E1, SLC38A4
Column: 41598_2025_23772_MOESM1_ESM.xlsx-Table_S3-Unnamed_178

Genes (11): AGMAT, C10orf88, CCR2, DOCK10, EXOC2, NEUROD6, PLXDC1, SENP5, SFXN1, SLC47A1, SVEP1
Column: 41598_2025_23772_MOESM1_ESM.xlsx-Table_S3-Unnamed_179

Genes (11): ATF7IP2, BIN3, ELSPBP1, MYO19, NCR3, NETO2, PCID2, TMEM176A, TTYH1, UBXN6, ZDHHC24
Column: 41598_2025_23772_MOESM1_ESM.xlsx-Table_S3-Unnamed_180

Genes (11): COL18A1, CYSLTR2, DYNLRB1, KANK3, NPVF, RUFY1, SLC12A5, SLC30A10, TIPRL, TM2D1, ZC3H15
Column: 41598_2025_23772_MOESM1_ESM.xlsx-Table_S3-Unnamed_181

Genes (11): APOM, CFHR5, FBRS, INTS5, KLHL1, SEMA6A, STIMATE, TIPRL, TM2D1, TSSK1B, UNC45A
Column: 41598_2025_23772_MOESM1_ESM.xlsx-Table_S3-Unnamed_182

Genes (10): AVPI1, CCR2, COG7, GBA3, IL17RC, INHBE, KRTAP1-1, MRPS15, NDRG4, NKRF
Column: 41598_2025_23772_MOESM1_ESM.xlsx-Table_S3-Unnamed_183

Genes (9): BCAN, MIA2, PBLD, PCNP, REEP1, TBC1D16, TEX261, TM2D1, TRIM48
Column: 41598_2025_23772_MOESM1_ESM.xlsx-Table_S3-Unnamed_184

Genes (9): ABCG5, ACTR8, ADM2, FAM184A, HSPB6, LRRC15, RTP4, SEC14L4, THAP11
Column: 41598_2025_23772_MOESM1_ESM.xlsx-Table_S3-Unnamed_185

Genes (7): ALDH8A1, IFIH1, PRRC1, SLC38A10, TRPM3, ZDHHC6, ZNF385D
Column: 41598_2025_23772_MOESM1_ESM.xlsx-Table_S3-Unnamed_186

Genes (8): MAP9, MRPL11, MYL6B, POPDC3, PRRC1, TRPM8, ZKSCAN3, ZNF358
Column: 41598_2025_23772_MOESM1_ESM.xlsx-Table_S3-Unnamed_187

Genes (7): ACD, CEP76, ECHDC3, MYL6B, RAB17, SLCO5A1, ZNF358
Column: 41598_2025_23772_MOESM1_ESM.xlsx-Table_S3-Unnamed_188

Genes (8): GNPTAB, GPR63, MRPL44, SIX5, SLC5A12, SPACA1, UGT2A3, YTHDF3
Column: 41598_2025_23772_MOESM1_ESM.xlsx-Table_S3-Unnamed_189

Genes (7): AGMAT, APOL6, CCDC70, DPY19L4, MRPS34, NPHP4, STMN4
Column: 41598_2025_23772_MOESM1_ESM.xlsx-Table_S3-Unnamed_190

Genes (7): BRIP1, C6orf120, DDX50, HOPX, INHBE, PPIL6, TMPRSS5
Column: 41598_2025_23772_MOESM1_ESM.xlsx-Table_S3-Unnamed_191

Genes (7): APOLD1, DPY19L4, GTF2H5, MYLK3, RUNDC3B, SPAG16, TRIM9
Column: 41598_2025_23772_MOESM1_ESM.xlsx-Table_S3-Unnamed_192

Genes (5): ARHGAP24, ATXN3L, CBLL1, CTRB2, IQCK
Column: 41598_2025_23772_MOESM1_ESM.xlsx-Table_S3-Unnamed_193

Genes (7): COL17A1, FUT3, GAPDH, ID1, PEX5L, SLC27A2, TNFRSF17
Column: 41598_2025_23772_MOESM1_ESM.xlsx-Table_S7-Table_S7_Primer_sequences

Paper: PMC12618648 (part 6 of 6)
